Paper: PMC6218997
Gene lists read by software from the paper's tables and supplementary files (Rummagene). Names were converted to human gene symbols, whatever the organism studied; row order is not kept.

Column: 12938_2018_Article_583.nxml--Biomarker_abbreviation
Caption: was formed by substituting a single word for a marker of plural words. Table **3**  Full names and their abbreviation for biomarkersCA125CA19-9EGFRApoa-iApoc-iiiCRPFSHCA15-3IL-6IL-8CEAOPNHE4MMP-7
Genes (8): BRD2, CRP, EGFR, IL6, MMP7, MUC16, SPP1, WFDC2
